Paper: PMC13529846
Gene lists read by software from the paper's tables and supplementary files (Rummagene). Names were converted to human gene symbols, whatever the organism studied; row order is not kept.

Column: v1.xml-Table_2-Gene
Genes (10): ABCB1, BAX, BRCA1, BRCA2, ERCC1, PARP1, PARP2, PARP3, TAP1, TP53
